Paper: PMC5133148
Source: Rummagene, which extracts columns of genes from supplementary tables. Genes are given as human symbols even where the study used another organism, and not in the table's order.

Column: nihms794594.nxml--HAI
Caption: VNA responses. Included are immune-related genes MAN1B1, POLL, CEBPG, FOXP3, IL12A, TLR3, and TLR7 (**Table 2**)  Common Genesets with genes entering regression models for HAI and VNA Responses, withlog2 Day 28 vs Day 3 fold-change in gene expression as the explanatory variablesGenesMAN1B1POLLCEBPG−+LIG3ACSL1BAI1ACO2ACSL4
Genes (27): ACSL5 CRHBP CS DLG4 EBI3 ENO3 FASN FOXP3 GALR2 GSTM3 HSD17B12 IL12A INHBA OGDH PARP2 POLL RAD54B REC8 S100B SLC25A1 STAG3 SUCLA2 TAPT1 TLR3 TLR7 TLR9 TUBG1

Column: nihms794594.nxml--VNA
Genes (7): ACSL1 ACSL4 ADGRB1 CEBPG LIG3 MAN1B1 POLL

Column: nihms794594.nxml--Unnamed_3
Genes (34): ACSL5 CRHBP CS DLG4 ELOVL7 ENO3 FASN FH FOXP3 FYN GALR2 GSTM3 IDH2 IL12A INHBA NEIL1 NF1 OGDH PARP2 POLL RAD51B RAD54B REC8 S100B SDHA SLC25A1 SMUG1 STAG3 SUCLA2 TAPT1 TLR3 TLR7 TUBG1 VLDLR

Column: nihms794594.nxml--Unnamed_4
Genes (8): ACO2 ACSL1 ACSL4 ADGRB1 CEBPG LIG3 MAN1B1 POLL
